Source: Rummagene, which extracts columns of genes from supplementary tables. Genes are given as human symbols even where the study used another organism, and not in the table's order.

Genes (19): ALDH3B1, ALDH1A2, ALDH4A1, ALDH1L1, ALDH1A1, ALDH2, ALDH8A1, ALDH3B2, ALDH7A1, ALDH3A1, ALDH5A1, ALDH9A1, ALDH1A3, ALDH3A2, ALDH16A1, ALDH1B1, ALDH18A1, ALDH1L2, ALDH6A1
Column: oncotarget-07-11018.nxml--Isoenzymes
Caption: catalyze the oxidation of endogenous and exogenous aldehyde substrates to their corresponding carboxylic acids [**1**]  Human ALDH isoenzymesALDH1A1ALDH1A2ALDH1A3ALDH1B1ALDH1L1ALDH1L2ALDH2ALDH3A1ALDH3A2ALDH3B1ALDH3B2ALDH4A1ALDH5A1ALDH6A1ALDH7A1ALDH8A1ALDH9A1ALDH16A1ALDH18A1

Paper: PMC4905455
